Paper: PMC9622616
Source: Rummagene, which extracts columns of genes from supplementary tables. Genes are given as human symbols even where the study used another organism, and not in the table's order.

Column: medi-101-e31437.nxml--Gene_names
Caption: spontaneously. The binding energies of HIF1A, NFE2L2, NOS3, NR3C1, PK3CA, SIRT1 and metformin are <−**5**  The results of molecular dockingHIF1ASIRT1NOS3PIK3CANR3C1NFE2L2
Genes (15): PIK3R1, NFKB1, NOS2, HIF1A, NOS3, SIRT1, NR1I2, PIK3CA, ESR2, RPS6KB1, NFE2L2, CYP3A4, NR4A1, NR3C1, IKBKB

Column: medi-101-e31437.nxml--Target
Caption: spontaneously. The binding energies of HIF1A, NFE2L2, NOS3, NR3C1, PK3CA, SIRT1 and metformin are <−**5**  The results of molecular dockingHIF1ASIRT1NOS3PIK3CANR3C1NFE2L2
Genes (6): NFE2L2, PIK3CA, HIF1A, SIRT1, NOS3, NR3C1
